Paper: PMC8692249 (part 1 of 2)
Gene lists read by software from the paper's tables and supplementary files (Rummagene). Names were converted to human gene symbols, whatever the organism studied; row order is not kept.

Column: DataSheet_2.xlsx-CRC_CD8-gene
Caption: cancer into different cell types annotated with cluster-specific gene expression ( Figure 1A ; **Supplementary Table S2**)  Differentially expressed genes of each cluster in three cancers  Click here for additional data file
Genes (2107): ACAT2 CD101 EXOSC10 CHORDC1 PAG1 PPP1R10 INSIG1 RAP1GAP2 RRM2 ANKRD28 SLC35A4 SPTBN1 IL12RB2 CHTF18 STING1 HDAC2 ZFP91 RGS14 CDCA5 CRYBG1 HAPLN3 TMPO STX11 PAFAH2 MCUB ERN1 SLC7A1 CPAP ADGRE5 SYTL3 CYTIP ADAM12 THBS1 TSPAN32 FDFT1 ARL4A BBIP1 RAB29 DTL USP20 PRPSAP1 APOBEC3D IDS SCPEP1 CISD2 GPR183 GBP4 CD160 MSH6 HNRNPK RPL10 HSPE1 RPS4Y1 SNRPD2 CCL4L1 PPP1CB TBL1XR1 IFI16 MYH11 FCRL6 PBXIP1 RPS9 CKLF GPR18 IL16 ITPKB EXOSC9 DDX39B USP53 RPL24 TNFSF10 MYC MED15 PDLIM7 PSMD9 SEL1L3 YWHAQ GPR65 NASP MRPL39 PXN CHMP7 TRIM22 MGAT5 SMDT1 ZWILCH ATP5F1C CLSPN MIS12 SCCPDH VRK1 CKAP2 MCM4 ANXA1 GLG1 COQ8A IPO9 JAKMIP1 ZC3HAV1 MYADM LSM4 NFE2L2 CPD FAM117B SASH3 PCLAF FAM107B ARGLU1 SMC4 CCR6 E2F2 PCMT1 FYRD1 RAB3GAP1 PLXDC1 PBK STMN3 MCM10 SLC15A4 KIF23 KIR2DS4 RSKR RORA NUP107 PKM RBPJ NEDD1 SYT11 HSPA8 IL32 RORC ITGB1BP1 UTRN HAT1 CYTH4 MYL12A CMC1 TRNT1 GBP2 MAP3K7 GBP3 SNX9 RPL11 CA6 CEP78 IFI44L TRAF1 CDC6 NR1D1 SLFN5 SLC25A45 GINS3 DDIAS CCDC66 NET1 ADAM19 GSAP THEMIS DGKH APOL3 UCP2 PSMB5 RACK1 FBLN5 RPS20 ITGA4 PSMC3 HDAC1 ZNF33A MCTP2 FAU RPL13 DAPK2 CLDND1 TGFBR3 STK17B RALGAPA1 PSMG1 BATF CDCA3 PIN1 NFAT5 XRCC5 FAM111A SLC38A2 GPCPD1 UXS1 ADAM28 CENPT SKIC3 PGK1 WDHD1 CENPN HSPH1 MPST NUP188 RIOX2 ISG20 CENPL SYNGR2 DCTN6 NXF1 IL2RG HNRNPDL MTHFD2 GALM SLC8B1 LAT RPL23 AARS1 DNAJB4 PSMB9 RPS6KA1 TBCD SUN2 PARP2 HAVCR2 GIMAP1-GIMAP5 ACOT7 PFKL RASA3 TOPBP1 RUNX2 RPS4X CFH MRPS18B WDR6 GPR15 CHCHD2 CNOT6L LDLR CCL4 PMVK EPB41 POLE PSMD4 MCMBP NME1-NME2 FIGNL1 EFHD2 TMEM39A UBE2T CALM3 FASTKD2 GIMAP5 GMPS CD82 SLBP UBE2C PMF1-BGLAP POLR3K NRIP1 PSMC2 NHLRC3 TRAP1 FLT3LG KLRC2 SGMS1 IKZF2 RFC2 RPL12 HSP90AB1 BCKDHB CASP1 SMC3 GZMM RCBTB2 HMGA1 PLXND1 TRADD ZFP36L2 RAD1 OIP5 RAB11A CCNB2 MAN1A1 GZMK PLIN2 SNRNP40 GIMAP1 BLM PRR5 HSPA4 PTPRCAP PRDX3 STMN1 ADHFE1 ADGRG5 RCAN3 ENO1 GGH PRR5-ARHGAP8 MZT1 GAB3 BLCAP COPE TPGS2 GLA FXYD5 REEP4 RNF166 RFC4 UXT CES2 EIF4B KIR2DL1 SORL1 ARHGAP5 CDC20 CDC7 ITM2B SYAP1 EPHX2 BST2 KPNA2 ATXN7L1 CCNB1 HLA-DRB1 GEN1 H1-3 SASS6 RAD23A GZMH WASF2 DHCR24 WDR1 ODC1 HMG20A GK5 ASPM USP1 DONSON NCOA4 CHURC1-FNTB POLQ ADSL HMGB2 ZNF559 PA2G4 RRM1 AP1G2 TAGAP CENPO BUB1B MRPS16 FYN S100PBP NUDT5 PRIM1 POLH H2AZ2 TMEM237 TNFRSF1B FEN1 ETNK1 RTCB EOMES CTC1 LINS1 CD200R1 SIT1 HINT1 PLA2G12A XCL1 CD40LG SSH1 EEF1D NUP93 SESN3 KIR3DS1 CCP110 CFAP210 PAFAH1B3 TPX2 PRC1 BLVRA HPGD RBBP4 RPS10 SLC1A5 LY9 ITGA2 BPGM CD63 CALU GBP1 KLRG1 FH GART GEM ETFRF1 STAT1 RSL1D1 SLC39A1 DZIP3 BLMH H4C3 CLNK BAZ1B MRPS6 IQGAP1 CTSH EIF3D MCM2 TNRC6B ANAPC11 IL23R ENOSF1 RHOC CREM TTF2 PTGES3 SCAMP2 SAMD3 FDPS WDR45 HAUS4 PTP4A2 GIMAP7 NIPAL3 NDUFA9 CNP CCM2 S1PR4 REC8 ZNF683 CAMK2G EIF3F S100A10 LUC7L2 SFI1 ITGB3BP VNN2 RAD54L CD248 RPS15A ATF3 TET2 PARK7 RPL32 SPDL1 ADPRM SMC6 MIS18BP1 PLAC8 MTSS1 GOLGB1 DPH2 TUBA1B GIMAP8 ACP5 GLRX3 CCR5 BUB3 CEBPD KIR3DL1 GUSB SMIM14 LMF2 GPR171 RFX5 MATK IRF4 CMTM6 CD2BP2 ENPP4 CHAF1B LAIR1 NEMP1 ERCC6L2 LTB BACH2 PELO MX1 TP53 NUP85 SRI CAPG CNTRL HACL1 TNFRSF9 CACYBP CHAF1A DENND2C BCL2L11 NBPF1 ZBED5 NOC3L RPS2 TCF7 TANK C1QBP EIF3E TBC1D4 EIF4EBP1 GNLY BCL11B TUBA1A RPS6 DSCC1 PIDD1 AKR7A2 HLA-DQA1 NLRC5 ITM2A SPOCK2 NAA50 ZBED2 NEDD9 SLA2 FHIP2A ZNF506 CHST12 ACAA2 PUF60 FCGR3A ETV7 MXD1 PLEKHF1 ARHGAP15 CDC42SE1 NOP53 FOSB METTL8 PRF1 EIF1 LYST IGBP1 HCST EXO1 METTL3 INPP1 DNMT1 TNFRSF25 MRPL13 NDUFA6 RAD51 FGR NDC80 SRSF7 CERK MELK RGS10 IKZF4 TIPARP NFKBIA ST3GAL1 CNOT9 TTC24 CXCR4 P2RY10 ORMDL1 GGCT TOB1 PERP PGAP1 PNPLA8 ATP1B3 HSPD1 DNAJB9 ZBTB16 RACGAP1 GNPTAB HLA-DQA2 COQ10B CD96 JMJD6 NCAPH KLRD1 ICA1L NTAN1 CCND3 CISH SGK1 FCMR SELENOK CCNL2 SLC1A4 SUMO3 CARD8 TRAF3IP3 STAG1 MYO1E MAL SLC4A10 SLC44A2 FANCA SLC25A4 MYD88 SLC7A6 RPS29 GLO1 ST8SIA4 DPYD CBFB PDE8A EZH2 UTP11 ZGPAT KLRC4 PSMA2 EIF5 SERTAD1 CENPK CD84 OAS1 PTPN22 KRR1 EXOSC8 TRABD2A H3-3B FBXO32 PSMA4 MSH2 BBS2 SEMA4D CDCA7 CKLF-CMTM1 DIP2A PDE4B TLE5 ITFG2 KIF20A SEMA4A DUSP10 STOM MAD2L1 PDCD4 CD300A CALHM2 PASK SHMT2 YARS1 GEMIN7 PTPN7 JPT1 NIBAN1 GLRX FANCL FAM53C TPR RPA1 OAS2 CYB5A TACC3 HMMR XRCC1 DNMT3A RGS1 PFN1 PRKAR1A HEATR5B CCL3L3 ODF2L PSMD8 FOS HAUS5 SLC7A5 SNRPD1 SH3BP2 ARHGAP45 RPL35A PPA1 NR5A2 RPL27 CTSS GMNN LYRM7 CRTAM APRT MFSD11 CSTF2 GBP5 SLC12A6 GPR132 ADK ETF1 SUB1 ZRANB2 JUN NAMPT SLC29A1 CDC27 ICAM2 NAGK PSMB10 EEIG1 EGLN2 PLP2 TFRC CD44 APOBEC3F PNRC1 DCP2 IL2RB CRBN HLA-DMB PDE4D SIRPG N4BP2 CPSF6 IL18RAP TMEM14C DOCK10 LST1 PPIF PGGHG CEMIP2 LDLRAP1 CEP57 KHNYN RPL14 NAP1L4 LOC389831 UHRF1 LPIN1 USP39 ZNF3 ERI2 SRSF3 IFI35 LGALS1 RPLP1 NACA TMEM243 ATP8B4 CNPY2 RFC1 TXK CCNL1 DTYMK PKMYT1 CEP15 SIVA1 EBP LY6E TSC22D3 CTSO TONSL MACROH2A1 TMEM123 ZNF91 MPP7 PSMC3IP MAP3K1 HLA-DRA PPP1CC RPSA TAP1 GNG2 RPL3 TMEM106C DNA2 BTG1 CYB561 POLD2 CKS1B PARP4 KIFC1 RPSA2 HMGN2 EMP3 SNRPN MXD3 SAMHD1 DEDD2 SOX4 STIP1 RPS11 NUGGC SLF2 UBE2L6 UBASH3B CDK4 SLCO4A1 PDLIM1 CENPE FAF1 SARDH NFKBIZ PTPRJ PHLDA1 KLRF1 LIMS1 SRGN CCNH SIGIRR LITAF POLR2A RGS19 AVPI1 PFKP SGSH CCND2 MKNK1 DNAJC9 FOXP1 SKP2 EPSTI1 CHD7 LTK EXOSC5 SMAD7 MRPL51 TOX FTH1 POLD1 TMEM41B MTHFD1 CD5 HSPA5 PYGB C11orf21 LPAR6 UAP1 SPAG5 ANKRD37 RIC3 CBR4 DDIT4 COMMD6 PTGER2 PHGDH ATP5F1B CLK1 SMURF2 MCL1 FOXK1 CSGALNACT1 CENPX STAM RPL8 NEIL3 ANXA6 KDM5B PRDX2 ARHGEF7 JAKMIP2 VPS37B SQLE SNRPD3 TARP ID3 VEZT INPP5F DUSP2 CD244 SHMT1 ARPC2 CDK6 ITGAM CFL1 NIPSNAP3A FMC1-LUC7L2 KIF2C RAB8A PEPD IKZF3 CNOT7 CDC25C ARL3 COX4I1 APOBEC3B MPI FTL CD8B ANAPC5 PHF19 ZFAND2A CBX3 ZNF101 EED CIP2A KDM6B BTN3A2 RPL35 CD59 BAG3 CDCA4 PSMA6 SGO2 TMIGD2 BARD1 OASL POC1A TPP1 CEP152 RBL2 VBP1 GSTO1 ATP6V1G1 KLRC3 PABPC1 SNRNP25 NCAPD2 GCSAM HNRNPM RPS16 MYO1F PDS5B RPL19 KIF18A RNF139 GTF3C5 AGTPBP1 MSL3 VDR ANAPC16 TIAM1 TRAFD1 TOP2A CTNNA1 SATB1 PSIP1 IQGAP2 PAQR4 ARPC5L CDC25B FOSL2 TRAPPC2 CTDSP2 RAD54B IVNS1ABP RIPOR2 PNISR CASP2 GINS1 FURIN THEM4 TCF19 AUTS2 UBB TPT1 GPD2 ACTN4 PPT1 PRR11 LY75 FIRRM TC2N GALT BTF3 S1PR1 LGALS3 B3GNT2 NUP88 ITGAE RCSD1 TMX1 TSPAN5 RPL5 SERPINB6 HSD17B10 ATP5MG SUV39H2 CASTOR1 TPM3 RANBP2 GPSM2 NMUR1 RPL27A DENND2D HSPA6 GDI2 IFRD2 SARAF RAP2B RPL18 MYO6 RBBP8 ANKZF1 SKAP2 ITGB1 TUBG1 KNTC1 CSDE1 SMIM3 N4BP2L2 IL10RA TM9SF1 BRCA1 TALDO1 BRCA2 WDR62 IMMT SOCS3 GGA2 CPSF3 NDFIP2 LIN52 AP1M1 ARMH1 FKBP1A COLQ GNAS DPP4 NUCKS1 TOMM5 TK1 ZBTB1 APBB3 HSPA1A FUT8 NCR1 KLF6 ABHD15 KLRB1 MCM3 EEF2 LMCD1 PTP4A1 CD69 SAT1 PDE4A RESF1 SDC4 VPS35 H2AZ1 FRMD4B NCAPH2 MYBL1 RAD18 DBI CDKN2C SFXN1 PSAT1 PDGFD GZMA S100A4 CSE1L CCT7 JUND GIMAP2 BIRC3 GABARAPL1 TNFAIP8 PDE4DIP IFNGR1 SNRPB TTC3 CXCR3 LAP3 CCL5 PPP1R15B RHOA PLEKHB1 NFATC3 SGCB CENPH YPEL5 FLOT2 FASLG EZR YEATS4 BCAP29 RPS14 ELK3 PCSK5 SMC2 RPS5 EEF1E1 MYO1G PCNA TCP1 GGNBP2 ZNF302 SPON2 GCNT1 OSBPL5 NCAPG2 RDX CBLB TMEM106B HADH AHI1 MLH1 PRKCB BCL2 EIF4A3 CTDSPL2 ATP5F1A ESYT2 RPLP2 LILRB1 NPAT DENND11 AFAP1L2 GINS2 RASSF1 HSPE1-MOB4 GAPDH APBA2 ECT2 RPL6 ERI1 DDX39A CD28 DPH5 ZNF331 SLC3A2 TRMT1 TNF PLSCR1 PARPBP CXCL13 SIK1 ANP32B ATP6V0E2 RPS10-NUDT3 SRSF2 RMI1 POLA2 STAT6 NUDT21 OXNAD1 HPCAL1 CCT4 RPA3 G6PD ASPH ATF7IP2 ATIC NOP58 ITGA1 HLTF HACD3 CEP55 CBX5 AP2S1 WARS1 TOMM7 LMNA RPL7A PTCH1 WWP1 CYCS GSTP1 EIF2S1 SRSF5 LUC7L3 RSAD2 DEK RAD21 LGALS3BP CHMP1B HBP1 DUSP6 PGD NUAK2 SRSF1 CMAS PTPN4 SUSD3 LDLRAD4 DIMT1 MTFR2 AURKB SAE1 TRAF5 ARHGAP1 C16orf54 BUB1 DENND1B PSMD13 RBL1 PRKDC PTPN18 TKT ADRB1 CNST SYNE2 IDH2 RBKS S100A6 ABHD12 PARP1 RBBP7 DTHD1 SNRK TIMP1 BCAS2 PIK3R1 SLC43A3 TUT4 CCDC50 CTSW QSOX1 TES ITM2C PRR5L ANXA5 SNRPC OSER1 TYMS NSD2 CARHSP1 ACTR3 SCOC ANP32E ISG15 CORO1A CD27 AHCY ITGAX CYB5B TNFRSF18 EIF3L CEP97 FBXO21 TSPYL2 TTC38 AKAP5 PTPN12 NUDT1 RAP1B NAGA DPM2 LEF1 APOBEC3C ATM RNF138 MDM4 CIAO2A PATL2 LAG3 SRSF6 TROAP MDN1 CHCHD3 CDCA2 TMEM204 PFKFB3 FKBP5 SLC16A1 PFDN5 SH3BP5 LIG1 ATP10D KIF5C ZFP36 CTLA4 HOPX SSRP1 PCMTD2 VPS4B SKA3 ABRAXAS1 DGKA VPS29 TP73 PPM1G CD74 MEA1 MMS22L SLF1 PPP1CA PCNT PIK3IP1 PIM1 ZNF367 NELFCD CPNE7 IL6R CCDC14 CCT3 ITPRIP RPL31 PLPP1 CENPM TIMM23 SMS CD7 ACTB ZFP36L1 DDX21 GOT2 RBM17 EEF1A1 GADD45B PEBP1 RPL22 ENC1 ADGRG1 USP36 MRPL37 VDAC1 LCLAT1 ZC3H12A PGS1 TMEM109 EIF3H TMEM131L TPI1 GTF3A PDE3B KIR2DL3 TIGIT MTCH2 DDX11 UQCRC1 VCAM1 IL6ST DNAJB1 RPS23 TLE1 ADD3 GCC2 TTC14 LSP1 GPR155 RPS15 IFI6 GTF2B TIPE2 RNF19A GSS MAP3K8 RAB37 DCTPP1 MRPL15 M6PR CEP295 OSTF1 TYROBP ATF7IP HNRNPR STK16 CDT1 CAND1 GNPDA1 ALG5 DDX3Y DSTN ABTB1 BTG3 OAS3 WDR47 RPL30 GNG5 CHN1 PDIA6 SMC1A MGME1 MAD2L2 SNX1 SNAP47 DNAJA4 PSME2 SAMSN1 PON2 CD38 PSMB8 SPINT2 CCDC69 RPS3 ADRB2 PYCR2 SAMD9L RNF125 GIMAP6 HEXIM1 ZNF562 FKBP11 APMAP RPS12 ITGAL RARG DNAJA3 TPM4 TRPS1 PDCD1 FIBP SPRY1 RPL34 BHLHE40 CNN2 HMGB1 OLA1 CELSR3 KLF3 ARHGAP25 RALY TREX1 COMMD3 YIF1B DARS1 EGR1 PRORP SKIL KIF15 SUMO2 GDAP1 SLC25A5 LDHB PLK1 SLC27A2 DUSP4 CDC42EP3 LEPROTL1 PSMB6 SGO1 HPRT1 CLN5 SDCBP KRT81 MSH3 SELPLG PILRB SELL GPSM3 PZP XRCC6 SECISBP2 INPP4B JAML SRPK1 SLFN11 BEX4 ZNF573 ITGA5 PPP3CC MYO7A ARHGAP4 TEX30 RPS13 JUNB CALCOCO1 ABLIM1 CHURC1 NABP2 TTN KIF14 HLA-DMA CRAT IFITM2 HMGB3 AHR TBX21 PTGDR SLC4A5 KIF4A PIM2 YWHAE UBE2F SNED1 HERC1 SLAMF7 IFT38 CD55 PHACTR2 CALM2 NKG7 COX5A BTN3A3 CKAP2L P2RY14 TUBB4B ACAP1 XCL2 CSF1 CTSD DGKD WDR76 NONO PTGER4 RIMOC1 UBXN11 ACAT1 PRMT2 DCLRE1B ICOS CSRNP1 ABCB1 CD47 RPLP0 VTA1 GRAP TIMMDC1 CTPS1 PCSK7 DEPDC1B MRPS21 SBDS DENND5A ZFAND5 POLD3 HLA-E TBCK HLA-DPA1 RUNX3 AREG ARAP2 MLXIP PRIM2 ITK RAD51AP1 ARL6IP1 SUV39H1 SF3B3 SYNC CEP68 TFDP1 DDX60 TIMELESS BEX2 ESD RASGEF1B HNRNPA2B1 WDR77 DDIT3 PLCG2 PDK1 CASP6 ACTL6A PAM DDB2 MDH1 HAUS1 PSMD14 NUDC NUP98 FOXRED1 NDFIP1 SDR39U1 TESPA1 RPL28 RPL38 RPS8 LRRC28 RNF157 UBTF CLNS1A HMGN3 CEPT1 CDK1 PTMA FCGR3B FGFBP2 FCRL3 CCR1 SQOR MBP RPS18 CSRP1 CX3CR1 UQCC1 HJURP GMFG NCR3 INTS7 DOK2 MASTL CYRIB DERA CSNK2B CD164 ZAP70 NOSIP NUP43 PAK1 IL11RA OXCT1 GSPT1 SPC25 RGS16 NR3C1 NELL2 SULT1A1 SLAMF1 LGR6 HIF1A ZFAND1 RTN3 RPL23A KIF11 SRGAP3 LPCAT1 PSMD1 IL7R HIRIP3 USP18 GINS4 SH2D3C LIME1 IFRD1 UNG ZNF33B STN1 LCP2 RPL37 ARPP19 JAK3 C1orf56 KRI1 JMY NEK7 CHEK1 DALRD3 PPP1R16B DPEP2 PATJ KIR3DL2 CD9 B3GNT7 DMAC1 GALNT2 PSMB2 PPP2R5C PYHIN1 PTTG1 MAST3 PRPS2 DNAJB6 FLNA ATP8B2 ARID5A ORC6 POFUT4 TYMP NHERF1 TRIP13 GLUL RPL4 AP2M1 DCAF12 YWHAH CD83 SMCHD1 HECA MGAT4A KNL1 RPA2 LAYN NUP155 XAF1 RPS19 LRRN3 PTEN TMSB10 IDI1 AKIRIN2 TAOK3 ATP1A1 ST6GAL1 USP28 BIN2 FANCI SLC37A4 LSM2 TNIP3 RFC3 MYO5B E2F1 ID2 MCM7 PLK4 NME1 ELL2 CENPP COX7C NR4A1 PLEKHA1 ERP29 BIRC5 HSP90AA1 PSMB3 IFITM1 MAPRE1 PPP2R5D SP140 LYAR RPL15 E2F8 TENT5C HMGN1 TOB2 RPL36 ZNF83 LRR1 CDK2 ATXN7 NAA16 ALDOA CKAP5 C4orf46 IGFLR1 NAP1L1 SLC2A3 NSG1 HERPUD1 CCT6A CCNE2 UBE2A PLK3 PCED1B PMAIP1 RPL13A TNFSF4 COTL1 CTSB SERINC5 LDHA C7orf25 KIF18B HLA-DPB1 PPP2CA CENPF MKI67 PRSS23 AHNAK ITGA6 DUSP1 CLIC1 CDC45 HNRNPF STX16 RFWD3 MTRF1 CAMK4 DDX3X SGSM3 CHD1 RAB8B CCR2 MKRN1 ICMT DNAJA1 TXN2 MYL6 LBR ATAD2 FASTKD4 TXNIP APOL2 NPM1 APOBEC3H TSPAN14 TMEM63A RPL29 DAXX BRD2 ARLN RPL26 IFI44 C2orf68 PRDM1 SURF4 ACTG1 RAB27A MYLIP ATP5MC3 PRDX6 FOXM1 ARHGAP19 BTG2 FBXW5 SPN YBX3 IER2 C1orf162 SP140L CDCA7L CTSC IFNG CALM1 STK38 SP100 SC5D VRK2 CCNA2 SUPT16H CTNNAL1 ATAD5 CAMK1 PRG2 WIPF3 SYTL1 HSPB1 NEU1 ELF1 CKS2 TUBA1C NDC1 ACTN1 TECPR1 IRF9 TMC8 MAP4 EIF2AK2 IER3IP1 SYNJ2BP LY6G5B RASGRP2 CDKN1A ITGB2 RGCC TNFRSF14 ARHGAP30 AKR1A1 STIL ZEB2 ATP6V1C2 TSPAN15 RPS24 ORC3 PPP1R15A ZWINT CXCR6 RPS21 SERF2 ACOT4 DPYSL2 HAUS3 GLIPR1 SLA MPHOSPH8 RPL10A ARHGAP11A SHCBP1 POLE2 CRLF3 PRR29 A2M GOLIM4 MRI1 BCL6 UBC TNFRSF1A ETV1 RAN TNFSF8 PELI1 EEF1G KRT86 TUBA4A COPS3 EVI2A ILF2 ASF1B KLF2 PSMA1 EML4 NLRP1 CARD10 VDAC3 S1PR5 E2F7 RPL17 ESCO2 THEMIS2 PHF3 RNF31 GSTK1 RNASEH2A SLAMF6 G3BP2 RPL37A CD8A FBXO5 MORF4L2 ANLN DENND4A CST7 STK10 NUCB2 SYNE1 HELLS CDCA8 ADCY3 LMNB1 PRKCA SNURF PER1 AQP3 ATF4 FANCD2 ENO2 HNRNPAB DENND4B SERINC4 NR4A3 TRAT1 FAM217B DUT CD2 ZNF480 APOBEC3G TPST2 SUMO1 REL RNPS1 EIF2S3 RECQL ARID5B SYNJ2BP-COX16 ACSL1 FGD3 RASGRF2 RHNO1 HNRNPLL LIMD2 NT5E TTC16 LY75-CD302 DHX15 ITPR1 KIF2A ARL6IP6 VSIR SCML4 IL17RA ING4 CD52 TUBB MAPK1IP1L PPM1M CHMP3 NECAP2 UBQLN2 NPRL2 CYTH1 SH3KBP1 KLRC1 IKBKE CDKN3 STT3A TUBB2A GIMAP4 AK2 RHOH FANCG ZNF276 CA5B MED29 C1orf21 DIAPH3 SIGMAR1 RPS25 CCR7 NR4A2 ATRIP APEX1 GLTP ZNF250 CYRIA TRMT13 TNFAIP3 SDCCAG8 CDC23 DSN1 PITPNC1 EFTUD2 STOML2 CCT5 SLK SMARCAD1 CCDC141 DYNC2I2 STAT4 LAT2 EGR2 NCAPG CCL3 CIT EEF1B2 SERPINB9 PRMT9 MRFAP1L1 APBB1 SUGP2 RUVBL2 NDE1 ARF4 TPP2 PSMG2 BRIP1 RAB11FIP1 NOL4L GZMB KCNAB2 RGS2 DCXR GPR137B ESYT1 MPDU1 ME1 VPS52 HLA-DRB5 TTK HMGXB4 GTSE1 MAD1L1 PSMA7 HSPA1B HSPA1L CCT8 PLEK PHTF2 HMGCS1 NUSAP1 LMAN2 ARFRP1 GLOD4 MCM5 PMF1 PIK3CD MDC1 CORO1C BTN3A1 PAICS NCAPD3 SCD CASP8 UBR7 GPAA1 ARPC5 GPR25 USP37 SNX10 ST13 ICAM1 CENPU KIF22 PMPCB DCK BTLA GFPT2 PTPRK SH2D1A LARS1 VIM CCNF PARP9 AMD1 MAFF RPS27A HLA-DQB1 ENTPD1 CSNK1G1 HADHA PIK3R5 ALOX5AP KIF20B FAM111B ASB2 AOAH RANBP1 CCT2 DCPS ARL4C RAPGEF6 CTSA GPR34 CASP3 SRPK2 RPAIN AURKA DLGAP5 FYB1 NRM CAPN2 FUCA2 MYBL2 SKA1 RNF103-CHMP3 RFC5 NUF2 C12orf75 ZNF512 UBAC2 MCM6 VCL ZNF346 ZGRF1 SKA2 RRP15 XBP1 NFKBID ISYNA1 ORC1 SYPL1 FAM177A1 COASY ARHGAP9 ANXA2 CDIP1 ARNT ACADM NAB1 MAVS SESN1 ITCH ABI3 RELL1 RAD51C MAST4 RALA POLA1 JMJD1C CENPQ P2RX4 SF1 RYR2 UBA52 MFNG SYTL2 WDR54

Column: DataSheet_2.xlsx-HCC_CD8-gene
Genes (982): PTCH1 HCFC2 SERINC4 ZNF525 TANK CHIC1 CRY1 RBM14 CAPRIN1 SLC7A1 FAN1 CD28 ZFP36 FCRL6 CES2 CASP8 PDIA6 HNRNPLL PIK3IP1 CCL5 CLSPN TBC1D4 CPSF6 ITGB7 CAMK4 SMC4 TTN WARS1 RAB18 SLA2 ZNF83 COQ8A MCL1 PTER PLK4 ZNF546 NSF C1orf21 ASPM TRABD2A TGIF2 RNF144A STXBP3 RRM2 LDHA BRIP1 ADI1 AOAH USP5 PDCD1 NAB1 LIN54 PDE3B CAT PPP1R15A SERPINB9 HDAC2 HK1 CEMIP2 TTC38 RFWD3 IPO5 SEL1L3 GAB3 HIVEP3 SNX9 ZNF563 SOAT1 TUBB4B CSF1 TMED10 LRRC8D ASF1B ITM2A JAML PRKDC PERP TUBA1B RFX5 PCNA XRN2 CHMP7 PPP2R2B RANGAP1 TES SLC8B1 IPCEF1 BUB1B PRC1 TRPV2 STN1 MCM3 IER2 ARHGAP19 RASA3 ETNK1 TAGLN2 DSTN TOP2A TP53INP1 CD200R1 CTSB APOBEC3G CHD7 DDB2 IFNAR1 GLA RACGAP1 LYST RCHY1 LAP3 GNL2 STIL STMN1 TC2N CEP41 ADD3 ATP2C1 CCR7 PKMYT1 KIDINS220 GBP1 GPRIN3 ZNF75A RRM1 CYB561A3 JUNB SESN1 LRRC8C SAMHD1 TGFBR2 CEP128 FANCF TXK UBAP2L C4orf46 RFX3 KIF15 TMEM192 CD160 KLRG1 SLC35A4 RBL1 CDCA4 CHD8 ENTPD1 NFKBIZ ZMYM2 KLF6 VPS13A NEMP1 MYOM2 CENPE NOLC1 TNFAIP3 CREBL2 IPO9 AP2B1 GPRASP1 DIP2B SYNE1 N4BP2L1 POLE WDR77 NFATC3 NOTCH2 ZNF80 DNAJB9 ERCC6L CEP78 RCBTB2 MLH1 MCM5 COLQ CA6 NUAK2 RAB3GAP1 ADHFE1 PATL2 VPS52 PEX19 DNAJB1 CCDC141 TP53I11 IL2RB FLII NSD2 NCAPG2 BET1L STOM COTL1 ZNF827 VEZF1 SUV39H2 CISH PSMD2 GZMH NUF2 SPINT2 IFIT3 RUNX2 S1PR5 NFKBIA RPA1 NUP155 SAMD3 AKAP5 LTK SLC7A8 AGTPBP1 DPAGT1 SRSF6 CENPL FOXP1 SMC1A JMJD4 XBP1 TCF7 ZWINT EXO5 EFTUD2 NFAT5 HSPA1B OSBPL5 BRD8 CXCR3 PRF1 KNL1 GAPDH NELL2 FANCI PNPT1 SYTL2 ARL6IP1 SLC25A46 NDRG3 TARP SLC48A1 KPNA3 KIF11 NUSAP1 SUV39H1 DNAH1 PPIF KIF20A ALDH18A1 NEU1 TFRC GBP5 OTULINL TRPS1 LDLRAP1 RALGDS FASLG HLA-DMB BBX ARHGAP11A ACVR2A PHTF2 JUN PGRMC1 AURKB IMPDH2 OGDH CD84 PROSER1 YARS1 NNT MPI GMPS LMO7 IFRD2 MCOLN2 IL18R1 MED13L ITGAL ATP6V1A ACSL4 SERINC5 TESPA1 CD44 ACTL6A ARID5B DFFA ITM2C PFAS TRMT1L NSG1 MCM3AP P2RY14 CD59 HSPA5 ACSL5 HPGD EIF3L IL18RAP ACTG1 GIMAP5 ECT2 LTB PIM1 OXCT1 SLAMF1 MTM1 SNAP47 CCNE2 ADRB2 SETX KLF3 TMEM39A GLUL ATAD2 VCAM1 SLC2A3 SHMT1 PLK1 MCM7 KLRD1 KCNA3 ITGA6 SAE1 GFOD1 MSH6 MYC TSR1 SNRNP48 SYTL3 KIF23 USP39 CASP3 ODC1 WDR62 CD82 MTRF1 MS4A6A SBNO1 MRPL49 ZNF268 PRKCB SLC43A3 KIF22 PTGER2 KLRC2 TENM1 OAZ2 DHX30 DLGAP5 NRBP1 HAT1 STARD4 PAK1 ZNF683 SRGAP3 DDX3X USP28 LIG1 CCDC14 PCLAF GLO1 CKAP2 IVNS1ABP GZMK TCEA3 NEDD9 ZBTB16 PGGHG TPX2 GBP2 CD38 INPP4B CEP97 IL7R ZNHIT6 ARHGAP5 PATJ ACTB DSN1 PTP4A1 DDX56 HBS1L CXCR6 GIMAP2 MCM4 BCKDHB CD101 SEMA4A GGA2 PLEKHB1 TENT5C ITGB1 ME1 MGME1 BLM IL23R EPHX2 CDCA7 SYT11 SHMT2 RNF26 DUSP6 LITAF PRIM2 KBTBD4 TNF ITPRID2 ACTR3 NUP210 NR4A2 DDX60 EYA3 VCPIP1 OSBPL3 DDX23 GNPDA2 RGS2 RPAP1 CD69 BTLA MYO1G ADSL LEF1 PSME3 DYNC2I2 ADPRM LASP1 TP73 NCAPD3 PPRC1 ACOT7 ACP5 MCCC2 BIN2 DDX42 ABCB1 ADAT2 CORO1C SQOR PLEKHG3 B3GNT2 TBC1D31 CLEC2D PLEC MSH2 GTF2H1 KATNB1 TCF19 ABHD3 CBX5 GSAP NBN SNX27 OSTM1 MLXIP DPYSL2 AMMECR1 DUSP2 TMEM106C RIOK2 TMEM39B KIF2C PRMT5 SCAF11 VCL SLC9A9 CRLF3 TENT2 PRSS23 IGSF8 SAT1 COPA GALM PRIM1 ATP6V0A2 ITGAM TOX RTEL1 MON1B PTPN22 HSPA1A KLRC1 MTHFD1 TPM4 PLPP6 BCL2L11 CASP7 HDLBP FEN1 C1orf162 MYO6 SELL KDM4C ZSCAN18 ACTN1 CDK1 ACER3 PSMD14 ETFRF1 ANXA5 C8orf44-SGK3 IFNLR1 ATAD5 MBNL2 LIMK1 ST6GAL1 NT5E RAD54L GINS3 CSE1L STAU2 PHLDA1 KRT73 NCAPD2 CASP8AP2 FGFBP2 FGR LIN52 CSTF2 IL21R CKAP5 CD74 C3AR1 PDE4D NUP160 UBASH3B PRNP CCR6 CNST GPR18 ATP5F1A TYMS THEMIS POLA2 TACC3 LCP1 PTPN7 F2R SKIC3 PAQR4 OASL TSPYL2 SAAL1 TMEM63A IFI44L P2RY10 ZNF79 VANGL1 ADGRG5 CLDND1 TRIM26 LGR6 NCR3 C2CD5 IL10RA CENPH TRMT1 STK38 FANCM RPRD1B ATP8B4 TMEM123 TTC19 LETMD1 CEP68 FLNA DSC1 N4BP2 DDHD1 TNFRSF9 HIF1AN BUB1 NOP56 ALAS1 CHEK1 ASB2 KPNA2 PRKAG1 PTDSS1 TBCD MZT1 CTLA4 PFKFB3 AHCY HLA-DRA NUP98 PRR14L ID2 FKBP5 IRAG2 CCND2 NOL4L CD9 FCRL3 PRKAR1A ITFG2 SLC20A1 ZNF770 NIBAN1 HIVEP1 USP37 IFT88 GK5 PLEK PJA2 TK1 OAS3 ATXN7L1 TNFRSF25 PARP8 NASP NAA40 CREM MAD2L1 ATL2 ELK1 ABLIM1 THEM4 CDC14A STK26 TSC22D3 BPGM PRR11 CCL3 FOS APBA2 OAS2 IGF1R CPPED1 ATP6V1B2 IL6ST DDI2 PIK3R5 SATB1 SYNE2 TNFRSF1B TNPO3 AQP3 HJURP SPTBN1 WDR33 NCOA3 CDK2 POLDIP3 ZNF226 POLD3 PSMD1 PPM1M WDR43 PLXNB2 COPS3 PIF1 TIMM10B CD40LG RPS6KA3 WDR19 COL6A3 VCP MTX3 NCOA7 CCL20 LILRB1 ADCY3 ALDH3A2 MAL CASP10 HSP90AB1 CSNK1G1 LIMD1 MARS2 VAMP1 HIPK2 GPR180 AP4B1 HAVCR2 RASGRF2 EXOC5 ZWILCH GUCD1 RBBP8 ZNF85 LNPEP ZNF714 VPS26C MYO7A KLRB1 RORA ATR IFIT1 STAT1 SGTB PUM1 ATP13A3 ATP2B4 NAGA ASH2L RPS6KA1 PARP2 TNPO1 RASGEF1A CCNF NFXL1 ST3GAL2 GGH LARS2 PTPRM NUP93 TTF2 SARDH CCNB2 MYCBP CD79A RAB27A CREB3L2 GNPDA1 ITGA1 DENND5A PLK3 DENND2D SH3BP5 GZMB CDCA3 BIRC5 SORL1 MDM2 DHCR24 PGAP2 PRMT2 AFAP1L2 FANCD2 CCDC32 SLC9A6 EIF2S1 BARD1 CIT SPON2 AKAP11 MTSS1 STAT3 ADAM8 PTPRE SLC4A10 POLQ ICMT MFAP1 JAK2 ZNF45 MX1 SMC2 TKTL1 ALDOC FAM111A SRGN RGS1 GPR65 MKI67 CTSC EZH2 SPPL2A ZBED2 CDC42EP3 HAPLN3 TMX2 MAPK6 NPAT PRRG4 PLEKHA1 ODF2 RIC1 KANK1 SLCO4A1 CCNA2 PDK1 LDLR LRRN3 ABI2 BCL2 ANLN TNFSF8 ATP11A UTP20 FAM117B CYTH3 ADORA2A MYO1E TIGIT HACD3 ZNF672 KLRF1 H2BC21 GIMAP8 SLA TYROBP DIPK2A AMD1 PRKCA ETV1 DGKA PRDM1 IARS1 ORMDL3 KCNQ1 ZNF217 PRR5L IFNGR1 CD55 NR3C2 SLC24A1 ZNF431 CCL4 CEP89 ZEB2 DPP4 NUP35 SNRK TMPO PXN IKZF2 HLA-DRB1 DNHD1 MSL3 MMD PTGER4 ZBTB38 MALT1 POGK KMT2C GPD2 CCNB1 ZKSCAN1 ACLY ZNF281 HSH2D UBE2F CX3CR1 BTG2 FSD1 TMEM204 CERS2 IFNG APEH PCGF5 POFUT4 RABGGTA MAP4 MTHFD2 ARHGEF6 NUP188 TRMT2A MCFD2 VIM REC8 HELLS SIRPG FAF2 FASTKD4 CSGALNACT1 CDKN3 ICOS SEC61A1 SF3B3 HSF2 SGK3 PTPRN2 DPH2 SPAG5 ACAD9 SERINC1 ORC1 MPP7 GBP4 ABCG1 PTGDR PAM TGFBR3 ZNF516 HIRIP3 ERCC6L2 ATIC DHDDS APOL3 FAS DUSP4 IL12RB2 ELAPOR1 TRIM22 ENOSF1 ELOVL5 RBBP7 DUSP1 TMEM131L CD27 PPT1 IDH3A ALOX5AP SULT1B1 NKG7 TRAFD1 RFC5 TIMELESS DOLPP1 TXNRD1 SLC38A5 CD248 CENPQ SLC2A11 AGPAT2 ORC6 PCYOX1 KATNAL1 RGS3 PBXIP1 TET2 GOLIM4 LGALS3BP EARS2 DDIT4 CHTF18 CHD4 S1PR1 ZC3H12A CXCR4 ARFGAP3 CENPF NCAPG MCM6 PIK3CG PAICS SIPA1L1 CARMIL1 GANC FCGR3A GALC ASCC2 WDHD1 GNLY GPR183 KCTD20 IRF4 CDK5RAP1 LRRC42 RSAD2 MCM2 TOR3A TBL1XR1 EGR2 POLA1 NAPB TXNIP PELI1 FUT8 TMEM106B PARN ADGRG1 MAP3K7 TUBGCP5 RAB29 TUBB CBLB ZNF91 ZFP36L1 TRAF5 RETREG1 SLC44A2 DTHD1 POLE3 TMEM38B RIPOR2 WRAP53 GYG1 WDR90 LDHB UBE3A KIF20B UHMK1 EPHA1 IDS RNF19A PIM2 RNF138 NUP58 SAMSN1 AHNAK RTCB

Column: DataSheet_2.xlsx-NSCLC_CD8-gene
Genes (1387): ZNF507 C1orf162 FLNA UAP1 NUSAP1 GALC HACL1 ZNF652 PLEKHB1 FCRL3 UNC50 HLA-DMB PERP EEIG2 ZNF623 SAMD3 ARPIN-AP3S2 BBS2 ANTXR2 ITGA4 RASGRF2 LEPROTL1 INPP4B DAPK2 YARS1 ZEB2 RPL35 PDK3 RPL5 RPSA2 DDX3X PSAP TUBA1B P2RY10 PPT1 ASXL2 FN3KRP ST6GAL1 MCM6 STMN1 DIDO1 PSIP1 CTLA4 SUSD3 MAP4 IFI44L RPL24 C11orf21 CCR4 RNF125 TMEM243 HPGD LITAF CTSC NDFIP1 LUC7L3 RAP1GAP2 EEF1B2 PRDM1 BRD2 IL2RB KLRC1 MFNG TLE5 UBE2F LRRC2 GNL3 PALS1 TNIP3 CDC37L1 CD38 ZNF519 TACC1 BBIP1 FIBP RPS19 PARP12 KLRD1 SLC8B1 ATF7IP2 CASP6 ABLIM1 RPGR SCP2 FBXO32 OSBPL5 ITGB2 DUSP18 LDHB IL6R ABCA2 HLA-C TMEM43 WIPF1 KBTBD7 AKT3 RGCC UXS1 CX3CR1 SP3 TRIM22 PIK3R5 LANCL1 SPOCK2 RHOC SRSF5 LTB CROT KRI1 RASGRP2 PSME2 MS4A1 SP4 PIK3IP1 RAN TNFRSF25 ATP1A1 DCAF8 ARRDC3 SS18 DYNC2H1 TMSB10 CENPX TTC38 TMEM168 TPP2 TRAT1 RBAK TCF19 RPL36 CUL9 ADPRM TNFSF4 ARPC2 RAB27A CALCOCO2 LUC7L CNOT2 PLEKHA1 CMTM7 SARDH PDCD1 ZYX RAPGEF6 PLPP2 OAS3 SLBP CAPG QTRT1 H2AZ1 TNFSF14 TPRG1L GLRX PTPRK PDK1 HOPX ATP6AP1 PHF6 PGK1 ITGA5 ZBED2 CCL4 CD8B UBE2L6 IL2RA HLA-DRA IL23R ARHGEF7 PPP1R15A YWHAQ ITGAL HLA-DQB1 NFATC3 SLC71A1 TRRAP PIGO CDK6 IDS SLC6A6 PLEK ADAT1 TMEM200A IFNGR2 PTTG1 NUCB2 BLVRA IRF7 TRPS1 ATXN3 KLHL4 NABP1 TRAF3IP3 RAP2B FKBP11 DKK3 VDR COQ8A TOX2 MCM7 EPHA4 ITGA6 ROCK1 SPART ZBTB16 NUP188 KLRG1 EIF3F TENT5C CST7 SCOC NEK7 CXCR5 FBXL12 PIK3CG LAG3 ANK3 SGTB ZDHHC11 PDP1 CD2AP ZFP36L1 LPAR6 KLHL5 RNF19A LAIR2 LCP1 EEF2 COTL1 SOCS1 NOP53 RFC2 ZFP36 UCP2 NCR3 TNFRSF18 CD3G GZMA CAND1 B4GALT1 MATR3 RPL29 MVB12B ANKRD28 THEMIS2 RBMS1 TAGAP ABHD6 SLC15A4 SATB1 INTS14 PRDX2 RPL38 HAPLN3 WSB2 TNFSF8 BBX PASK DIP2A MRPS25 CDC42SE1 RPS15 HAT1 CTR9 YPEL1 KIAA0586 PFN1 LDLRAD4 DPEP2 ZNF609 CALM1 BCL2L11 TBC1D4 TIMP1 GIMAP1-GIMAP5 NFIA NEDD9 RAP1B LSP1 FOXP1 TXLNA SMC4 HSPA1L GPR183 BACH2 ARHGAP12 EPB41 CARD10 ARHGEF12 TIGIT ABI3 PTGER4 COX5A FYN SLC27A2 ADD3 HIF1A TMPO CASP8 MAGEH1 MAP3K7 GOLIM4 AMPD2 GRAMD1A SIRAL2 STIP1 BIN2 RPL10 EPB41L4A PCED1B CLIC1 S100A6 LST1 GPX1 MYOM2 RPL37 USP28 AHNAK TC2N GLUD1 APBB1 AKAP5 IPO9 CEMIP2 PPAN KDM5B PSMC3 PDE3B YPEL2 KALRN PYHIN1 SGSM3 HSH2D OAS1 EOMES EEF1A1 CDC50A MTHFD2 RPS12 RNF103-CHMP3 CHMP3 PLCG2 PDIA3 CD226 PRKAA1 CD101 CTSA UBE2I PPP2R1B PTCH1 RPS24 ITGAM ADAM10 GPRIN3 PLAC8 USP25 RPS2 DGKH APEX1 STAT1 GDI1 S1PR2 SLC4A10 DPYSL2 MYO6 MYO1G RIPOR2 RPLP2 XAF1 PLP2 ATM DGKA QSOX1 NASP CFLAR EEF1D GPS2 UTRN CORO1C ABCA1 CSGALNACT1 CD96 NT5C2 LIMD2 RPL23 XBP1 GIMAP7 PAK2 FOSB STK17A TTLL5 MVP NUP50 MCL1 KRT81 DUSP1 AXIN1 ALOX5AP HSPA1A LYST OAS2 ZNF799 TUBA1A TSPAN2 PAG1 DNAJA3 BCAS3 ABCB1 JUN ZNF880 CHMP7 ODF2L MSL3 WDR20 CD63 ATP8B4 RPL12 RPL8 RNF138 KLF6 RGS1 EHBP1 SPINT2 ADGRG1 RPL13 MLLT3 SNAP23 DENND4B PSMA2 MYH9 IL7R RPS10-NUDT3 PLXND1 FCGR3A CXCR4 WARS1 EPHX2 SLC40A1 PLPP1 MAD2L2 EIF3L HDLBP ARHGAP15 TSPAN15 NIBAN1 NAB1 TOGARAM2 HMGN2 RHBDF2 THOC2 GSTM2 DGCR2 HINT1 GPR174 RNF166 GBP2 PGGHG SRPK2 JAZF1 DMAC1 SYTL1 HLA-DPA1 GIMAP8 MKRN1 PLSCR1 NDFIP2 INTS1 TTC24 RCAN3 S100A4 KLF3 NEK4 GALM ADGRE5 MLXIP CARS1 ISG15 NAP1L1 STK38 AKAP11 PRMT2 MYLIP TNFAIP3 SYNJ2BP DNAJB1 HERC6 CD40LG CTC1 RAD21 TRAF5 PDIK1L LGR6 KRT86 UBL3 NCAPH2 CD244 AP3M1 RPL31 SEC24C GALT CYB5R1 PPP1CC KDM2A SRSF11 UQCRC1 TYMP NUDT5 HERC3 GALNT2 FGFBP2 RPL26 RPL7A IL18RAP ZNF577 SP140 SMAD2 CD69 CCR7 S1PR1 TRAF3IP2 MOAP1 NKG7 RPS7 TNFRSF1B RPL18 ATP2B1 AGFG1 RERE KLRC4 RPL6 PCBP3 PTPN22 RPS27A IKZF2 GNS RPL10A PPP1R2 NCOA1 ATP2B4 CTSD APOBEC3G IQCH GZMK SLC1A5 EPHA1 TGFBR3 SMCHD1 PTPRC PKM PTPN7 ARHGAP35 IREB2 CD2 KDSR DEGS1 PRPF8 TMEM260 RACK1 DOCK10 PPP2R5C LAYN TFCP2 IL21R RIC3 CLNK EBP SDHAF3 SH3BGRL3 SUN1 STAM RPL32 ENTPD1 CREM YLPM1 PRSS23 PPP1R16B CBFB VCL PRKCA ARHGAP25 CYTH1 JAKMIP2 LIMK1 HMG20A DPH5 TSPAN32 RNGTT PIK3R1 ERGIC2 ENPP4 NIN PYCR2 DDIT4 PTGER2 CCL3L3 GANAB TAPBP GAB3 RPL14 ZMYM2 ZBTB1 HAVCR2 DOCK8 CD200R1 ACTN4 EPSTI1 POFUT4 TRMT1 CXCR6 RAB37 DPP4 SERINC5 CYTH3 CADM1 CEBPD TXNIP KLRB1 SNAP47 FASLG TPP1 HMGN4 HCFC1 PPP1R15B ZNF331 STOM CASP3 BCL9L HNRNPK TAGLN2 COX4I1 CLDND1 NAA16 SERINC1 TMEM14C CD55 CPNE7 PSMC2 TBCC OPTN RAB29 HSPB1 TBCD RPL11 GMDS CTNNA1 PDLIM7 ACTN1 KIF20B CD84 SKAP2 MCM3 SNX9 WDR6 BNIP3 CHD7 ANXA1 HLA-DRB5 CD9 TFG AHI1 IGF2R LGALS9 KMT2E CD58 GRK2 CXCL13 RCBTB2 ITM2A PARK7 NDUFS1 MYC RPL22 CCND1 SLC2A3 USP53 RPS3 ZBTB14 ADAM19 HERC5 MBOAT1 RPL37A PJA2 MSN FBXL5 PER1 SELL PEX19 FOS PLCB1 ATP1B1 TRDMT1 CYTIP MAPKAPK3 PRKCB TXNDC15 PRR5L TPT1 CD74 IDH2 PER3 GNA13 LRRN3 TTC16 TTC39B MYO1F FKBP1A IFI35 SORL1 AKAP9 PGGT1B RPL27A CSF1 TMC8 DDX60 SLC9A9 NAT9 MX2 MPP7 KLRF1 TESPA1 KBTBD6 DPP8 CKLF-CMTM1 MS4A7 RHOH NUMB NPC1 TMIGD2 RADX DZIP3 FAS C12orf75 CA6 EIF2AK2 NACA SLC3A2 UBA7 MORF4L2 PDE4D PAFAH2 ALDOC CNST PIM2 TPI1 FAM76B POFUT1 ANXA5 UBQLN2 ELMO2 SLC9A6 RPS10 SAMSN1 LGALS3 C5orf22 SAMHD1 REC8 RPS5 LIMS1 TRAM1 STK17B UFSP2 SLC7A5 DENND4C RNF44 ASTE1 TSC22D3 CEP68 CHD9 DENND1B SLF1 ARHGEF18 SHMT2 AGTPBP1 ARRDC2 DENND4A SLA CKLF HMGB2 FCMR SIRPG FCGR3B DOCK9 CA5B KLF12 SPATS2L CCR1 ACP5 TRAF3 TBX21 MGAT4A AQP3 RPL15 MTMR9 PDCD4 SGMS1 POM121 NUTF2 HSP90AB1 ICAM2 ZNF600 SPN KPNA2 TAB1 PKIG APOBEC3C C7orf25 NHERF1 NCOR1 MCM5 CNN2 RSL1D1 RASSF1 THEM4 SNRK EMC7 NME7 RPS13 PLEC CYTH4 MCM4 IL16 MAST4 ADCY3 RGS2 BCOR GPR171 PFKP SASH3 EEF1G IFITM2 CDHR1 DHCR7 FLT3LG CORO7-PAM16 TPM4 GABPB1 SLC7A6 SYNE1 KLF2 GLCCI1 CST3 CTSW OXNAD1 TPPP SNURF KLHL6 PRPF40B AKAP13 VSIR RPS4X BCLAF1 EMB SLC44A2 TANK GYG1 NFATC2 CCDC82 CTSH FANCL LDHA EIF3E PRRC2B STING1 MRPL10 TNK1 IQGAP2 MTREX MCTP2 RPL17 ALS2 NAP1L4 PSMA4 KLRC3 SNRPB CAPN2 CERK KIF21B MDN1 CNOT6L TTN SMIM14 ZFP36L2 SLAMF1 FBXO21 HNRNPLL NIPAL3 DUSP4 NHSL2 IL10RA FCRL6 RUNX2 USP54 CBLB MBP FTL NEURL4 PPAN-P2RY11 SLC39A13 STIM1 PLSCR3 ATP5F1C SLAMF7 TOB1 CMC1 TNS3 PRR29 IFI6 TACC3 LTBP4 CEP78 FYB1 HMGA1 DDX5 LYRM7 PTPRCAP SAMD9L SESN3 S100PBP RASA3 AAGAB DSTN MBNL2 BCAP31 ADGRG5 SNED1 CYBA PRDX3 USP18 APLP2 EMP3 TMEM106C PDE4B S1PR5 PLEKHG3 SSH2 PTPN18 UBASH3B PIAS1 ACSL4 CCND3 PCNT TMEM204 GSTO1 TNRC6B RPS15A PPP3CC CD27 SLC25A45 OASL ZNF683 PPM1K PLAAT3 ZEB1 CAMK4 RPS23 SLC43A3 PBXIP1 AOAH ACOT7 HMGN1 ICOS MYADM LRRC8D ZNF831 PTP4A2 FAM117B AP1G2 SCML4 VIM SYNGR2 ABCG1 CCND2 ALAS1 JAML ZNF281 TOX PEX1 PAM TUBB HSD17B12 SLC2A1 ITGB8 LRIG1 PTPRE PVRIG HNRNPA1 ITGB1 CXCR3 NCF4 CD52 SKIL RPS25 ID2 PHLDA1 KMT2C TGFBI SYPL1 GK5 CDK5RAP3 ADIPOR1 CCR6 GOLM2 PABPC1 EFHD2 AASS TOGARAM1 NCALD FUT8 TBC1D9 TMEM109 CAMK2G IL4I1 ELP1 ARL3 C1orf21 RPS11 MMS19 CCDC141 SESN1 SURF4 EEIG1 BEX4 CLIC3 G3BP2 USP11 ST3GAL1 ITM2C IFNGR1 ETS1 EIF2S3 CRIP1 GAS7 ITPR1 TBK1 CRTAM SHFL RPS29 LPCAT1 NR1D1 NAA25 IFI16 C1GALT1C1 RPS20 LY9 SF1 PPP3CA LILRB1 TPST2 RPS14 RGS10 KHNYN IL5RA ENO1 ADARB2 GAPDH MAL SLC38A2 TTC19 SLFN5 PURA NLRC5 CD28 TRABD2A GPR155 MYO1E DYRK1B CHN1 NT5E RPS6 BTG1 PFKFB3 MAP3K1 PARP10 SMDT1 IGFLR1 RBBP6 NF1 DYRK2 ZSCAN18 IVNS1ABP PDGFB TRIM13 NELL2 HLA-DRB1 MED1 NCOA2 CRTC3 PHTF2 IL6ST ADRB2 TRIM36 MAMDC2 GZMH RPS8 CACNB2 KPNA1 PFDN5 C1orf56 PIM1 HLA-DMA GALNT6 TMEM63A SH3BP5 EOGT TNFSF10 FXYD5 ARPC4 TFRC LAP3 IL17RA SGSH OFD1 MAF RPL30 CYFIP2 ZNF83 ATP10D NPM1 CD300A DNAJC16 C16orf54 NR3C1 SLA2 RPL28 ARHGAP9 PATL2 CTDSP2 LMNA MYBL1 APMAP SYNGR1 CRLF3 ADAR TARP ATXN7 RPL13A CYLD GPSM3 RPL27 KLHL20 MTMR1 TFDP2 GNG2 FBXO10 SLC35F6 RPLP1 GNLY TMEM123 TXK PDIA6 GLIPR2 CAST VAMP4 SGPL1 ADAM8 MCUB RNF216 TMEM131L RRP1B ITGA1 ITGAE JMJD1C GIMAP5 HIVEP2 SPON2 BIRC3 GET4 LEF1 TMBIM1 PDPK1 SEL1L3 LGALS1 PLXDC1 BHLHE40 ASB2 CRIP2 PTGDR PTK2B UBE2A LRRFIP2 SELENOH PXN RPL35A PLEKHO1 RPSA NOSIP CISH CIAPIN1 ARHGAP45 THAP11 BAIAP3 TGIF1 GCNT1 CENPT SCCPDH SDR39U1 HM13 RPS3A LCP2 LAIR1 RANBP1 FBXW5 KDM5A NFKBIA MAPK1 DYNLL1 MTSS1 BLTP1 PDLIM1 BTG2 B4GALT4 SLC25A5 RFX3 AFAP1L2 LY6E SLAMF6 GLUL SUN2 ARAP2 TASOR2 MOB3A LIMK2 LSR KIZ MYO7A NFKB1 NR3C2 MAML2 SH2D1A VCAM1 PDE4DIP CDK2AP2 SRSF6 SIT1 HIVEP3 ENTPD6 ZBTB40 MTHFD1 DSE FIRRM SRPRA ETV1 CERKL NKTR PRF1 IFI44 IDE NR4A2 CD7 LIG1 FAU ANXA6 CDC14A RPLP0 USP20 ELMO1 BTF3 SPTBN1 NCKAP1L CCL3 RPL19 PTPN6 ATP6V1C2 ESYT2 SMC2 CLIC5 A2M MTR DTHD1 TMEM87A ANP32B BST2 CD82 PHACTR2 RAB9A RBPJ FZD3 CCR5 CCL4L1 MX1 ERN1 SQOR AP3S2 LRRFIP1 FDPS SRGN RPL34 LDLRAP1 SLC39A6 MORC3 ATP6V1B2 SRGAP3 RALGDS GBP1 PZP UBA52 RPL3 WNK1 STAMBPL1 SARAF TES RPS16 TFCP2L1 SELPLG CASP2 ZBTB44 CCL3L1 PNISR LGALS3BP RRM1 JUNB GSAP CD44 DUSP6 RPL4 DIS3L PELO STXBP4 GPCPD1 ATP5MG DNAJC9 RPS6KA1 MDH1 EZH2 TRAF1 EFNA5 FGR GCHFR IFIT3 CORO7 COLQ HPCAL1 IFNG GPR65 ATP6V0E2 KLRC2 CHI3L2 CCM2 HSPA1B PTPN4 RPS21 RPS9 ZNF146 ENOSF1 PRKAR1A PIK3C3 PHYKPL TIAM1 DUSP2 CCS ECI2 RSAD2 PTGES3 RORC CD47 CAMK1 PATJ STX16 TCF7 CALCOCO1 CCNH C1QBP CD3D SH2B3 GZMB CENPK RAB3GAP1 ITFG2 NLRP1 FMNL3 PCNA IFIT1 TNFRSF9 ARMH1 RUNX3 MS4A14 RPS18 SPOP PARP9 RORA NFKBIZ CRBN UBR1 SPRY1 MON1B CD5 DNAJC10 GPR25
